Paper: PMC8059806 (part 35 of 52)
Gene lists read by software from the paper's tables and supplementary files (Rummagene). Names were converted to human gene symbols, whatever the organism studied; row order is not kept.

Column: pone.0249406.s001.xlsx-2403-Unnamed_2
Genes (54): ACSS1, ACTB, ANKRD40, BARD1, BLK, CCDC137, CCR7, CDKN2B, CNNM2, CPNE3, CRCT1, CTSZ, DDN, DIRAS3, DLX1, EIPR1, ERG, FOSL2, GABRD, GATA4, H2BC3, HACL2, HES1, HOMER2, HTR4, IER3, IRAK2, KCTD7, LSS, MALL, MBP, NCS1, NRXN2, PLIN1, POLR3A, POLR3H, PXDC1, RAB15, RAB7A, SDC1, SIRAL2, SLC35B2, SMO, SNX9, STX6, SUPT4H1, THAP6, TMEM81, TRIM2, UBE2V1, USP22, WDFY3, YWHAB, ZSWIM7

Column: pone.0249406.s001.xlsx-2408-Unnamed_1
Genes (586): ABCC10, ABHD17C, ABITRAM, ACO1, ACSL5, ACTC1, ADAM19, ADI1, AGO2, AHCYL1, AIFM3, AK4, AKAP3, AKAP8, AKR1B10, ALDH1L2, ALDH3A2, AMPD2, AMZ2, ANGEL2, ANGPTL2, ANK3, ANKH, ANKLE2, ANKRD6, ANP32A, ANTXR2, AOC3, AP2M1, APLNR, APOBR, APOLD1, AQP4, ARG2, ARHGAP35, ARHGEF7, ARPC2, ASAP1, ASB11, ATAD1, ATG13, ATG14, ATP1B4, ATP6V0E1, ATP6V1D, B3GALT2, BACH2, BAG2, BAIAP2, BFSP1, BLOC1S4, BOD1L1, BORCS8, C1QTNF1, C5AR2, CA1, CA12, CA13, CABYR, CAMSAP1, CAPN5, CAPZA1, CARD9, CASR, CCDC69, CCDC88C, CCKBR, CCL8, CCN1, CCN2, CD200R1, CD22, CD44, CD47, CD93, CDC27, CDC42EP3, CDC42SE2, CEACAM1, CEACAM19, CEP170B, CEP20, CEP63, CEP72, CES4A, CFL2, CHAF1B, CHD2, CHST10, CISD1, CLDN12, CLNS1A, CMBL, CMC1, CNDP2, CNIH3, CNKSR2, CNKSR3, CNOT1, COLQ, COPS8, CPNE3, CPSF4, CREB3, CREB3L2, CREBBP, CRK, CSGALNACT1, CSNK1D, CSTF1, CTSB, CUBN, CUX2, CXCL14, CYB561, CYP1B1, CYP2S1, CYP39A1, CYSLTR2, CYTH4, DAP, DAP3, DBF4, DBT, DCPS, DDB2, DDHD2, DDX31, DEK, DEXI, DGKE, DIP2A, DIRAS3, DKK3, DLG5, DMAC2L, DMD, DMTN, DNAJC16, DNASE1L2, DNPEP, DOCK8, DOCK9, DPH6, DPP8, DPYSL2, DPYSL5, DTX1, DUS1L, DUSP1, DUSP18, DUSP3, EBI3, ECE1, EFHD2, EFNA2, EHD2, EIF2AK1, EIF3B, EIF4E2, EIF5B, ELAC2, ELAVL1, ELMOD2, ELOC, ELOF1, ELP3, ENC1, ENSA, EOGT, ERCC6L2, ERICH4, ERLIN2, ERMP1, ETS1, FAHD1, FAM13A, FAM151B, FAM184B, FAM234A, FARP1, FBH1, FBL, FBP2, FCGR3A, FEZF2, FGB, FGFR2, FIS1, FITM2, FIZ1, FKBP5, FLYWCH2, FMOD, FOS, FOSL2, FOXO4, FRMD4A, FRMD6, FTSJ1, GAB3, GABBR1, GABPB2, GABRB3, GAD1, GALNT7, GATD1, GDPD5, GEMIN8, GGA3, GINS1, GJB2, GLS2, GLUD1, GMEB2, GNAO1, GNG7, GOLGA7B, GPR65, GPRC5A, GPRC5C, GRB10, GRK1, GSG1, GSG1L, GTF2H4, GTF3C2, GYPA, GYS2, H2BC15, H2BC21, HCFC2, HDDC3, HDHD3, HECTD3, HNF1B, HNRNPAB, HOXA3, HS3ST5, IFFO1, IGFBP6, IGSF11, IL10RB, IL21R, IMMP1L, INSIG1, IQGAP1, IRAG1, IRF1, ISCU, ISM1, ITGB1, ITK, IVNS1ABP, JCAD, JOSD1, JPH1, KBTBD12, KCNE4, KCNE5, KCNJ2, KCNMB4, KCTD10, KDR, KLF5, KLF6, KLF9, KLHL21, KLHL29, LASP1, LAT, LCK, LCORL, LDLR, LDLRAP1, LEPROT, LGI2, LNP1, LPAR3, LPL, LRATD2, LRPAP1, LRRC3, LRRC47, LYPD1, LZTS3, MAFF, MAP2K2, MARVELD1, MARVELD3, MEF2B, MESD, MGAT4B, MGRN1, MIA3, MKS1, MNMIP1, MON2, MRPS7, MSL3, MTARC2, MTHFD1, MTHFD2, MTHFD2L, MTMR1, MTMR9, MTTP, MTUS2, MUL1, MXD1, MYADML2, MYCBP, MYD88, MYH10, NAIF1, NAP1L4, NARS1, NAT9, NCAM2, NCBP1, NDE1, NDRG4, NDUFS2, NECAP1, NEDD9, NEURL1, NID2, NINJ1, NLGN2, NLRC5, NMUR2, NOL12, NPHP1, NPTX1, NPY1R, NR1I3, NR4A2, NRIP3, NRSN1, NSD3, NSDHL, NUDT5, NUDT7, NUMBL, OLFML1, OPTC, OTUB2, OXR1, P2RX3, P2RY14, P4HB, PABPN1, PARD6G, PDXDC1, PEPD, PEX19, PEX2, PFKFB3, PGAP3, PGM2L1, PGPEP1, PGS1, PHRF1, PHYHD1, PIGM, PISD, PJA2, PLAT, PLEKHG3, PLSCR4, PLVAP, PLXDC2, POFUT2, POGK, POLR3A, POLR3D, PPP1R14C, PPP1R16B, PPP1R3C, PPP2R2B, PRDM1, PRDM8, PRKACB, PRKCSH, PRKCZ, PRNP, PRPSAP1, PRRG2, PRUNE2, PSEN1, PSRC1, PTGER2, PTP4A3, PTPRK, PTRH2, PUM1, PUS1, QRSL1, RAB35, RAB3GAP2, RAB40C, RAB4A, RAB7A, RAB8B, RAB9A, RAC2, RAD1, RAD51B, RAD51D, RARA, RASD2, RB1, RCAN3, RCC2, RFC5, RFX7, RFXAP, RHBDD2, RHOD, RNASET2, RNF114, RNF13, RNF157, RNF207, RNF44, RNPS1, ROPN1L, ROR2, RPAP3, RPS27, RPUSD1, RRAGC, RSRP1, RUMY1, SAE1, SAP130, SCARB1, SCARB2, SDC1, SDR42E1, SEC13, SECTM1, SELP, SELPLG, SEMA4F, SEMA6A, SENP6, SEPTIN6, SERPINB2, SFRP1, SFT2D2, SFTPA1, SGSH, SH3GL1, SHD, SHPRH, SIDT2, SIRPA, SIX6, SLA2, SLC13A1, SLC1A3, SLC1A5, SLC25A13, SLC25A34, SLC2A3, SLC37A2, SLC41A3, SLC7A6, SLC9A6, SLC9A9, SLMAP, SMG5, SMG7, SMTNL2, SNW1, SNX18, SNX19, SNX3, SOCS5, SPAG11B, SPN, SPOCK2, SPRED1, SPRY1, SPRY4, SQOR, SRPX, SRSF2, SS18L1, ST6GAL2, STAM, STAMBPL1, STX18, STXBP1, SUMF2, SUMO3, SUPT16H, SUSD2, SVOP, SYNDIG1, SYP, SYT11, TAGAP, TAL1, TAPBP, TAT, TBC1D1, TBC1D22B, TBC1D4, TBCCD1, TBK1, TCHP, TESK1, TFB1M, TFCP2, TGFBR2, THOC5, THY1, TIFA, TIMD4, TIPE1, TKTL1, TLE3, TM4SF1, TMCC1, TMEM125, TMEM161A, TMEM185B, TMEM213, TMEM215, TMEM50A, TMEM79, TMPO, TMPRSS13, TMUB1, TNP2, TPK1, TPST1, TRAT1, TRIB2, TRIM2, TRNT1, TSLIG3A, TSPAN15, TSPYL1, TSSC4, TTC39C, TTLL11, TUBGCP3, TXNIP, UBOX5, UBTD1, UFD1, USF1, USP12, USP22, USP30, USP46, UTP25, VASN, VEZT, VIPAS39, VIPR2, VPS25, VPS29, VPS50, VSIG1, VTI1A, WDFY2, WDFY4, WSCD1, XPR1, YPEL1, YPEL2, ZFAND4, ZHX1, ZMYND11, ZNF292, ZNF304, ZNF341, ZNF48, ZNF511, ZNF521, ZNF7, ZSWIM7

Column: pone.0249406.s001.xlsx-2408-Unnamed_2
Genes (865): AARS1, ABCA3, ABCD4, ABR, ACP2, ACSL5, ACVR1, ADA, ADAM19, ADAM8, ADAMTSL4, ADCK1, ADCY6, ADCY7, ADGRB3, ADGRD1, ADIPOQ, ADIPOR2, ADORA1, ADORA3, ADRA1A, AFF1, AGER, AGK, AGPAT1, AGPAT5, AK2, AKIRIN1, AKT1, ALAS1, ALDH18A1, ALDH3A2, ALDH4A1, ALDH5A1, ALKBH2, ALOX12, AMIGO1, AMT, ANGPTL2, ANGPTL4, ANKRD39, ANKRD49, ANO10, AP3S2, APBB1, APOLD1, AQP1, ARFGAP3, ARFRP1, ARHGEF11, ARHGEF7, ARMC1, ARMC6, ARPP21, ARRDC3, ARV1, ASAP1, ASH1L, ATF3, ATG12, ATG4B, ATOSB, ATP13A2, ATP1B4, ATP5F1B, ATP5MG, ATP6V0A1, B4GALT4, BAD, BAZ2A, BLOC1S5, BLVRA, BNIP1, BRD9, BRF1, BSPRY, BTBD19, BUB1, C20orf96, CA5B, CAMK2N1, CANX, CAPN5, CAPN8, CAPZB, CASC3, CASP2, CASR, CAST, CAT, CBX6, CCDC106, CCDC116, CCDC127, CCDC92, CCL1, CCN5, CCNL2, CCR4, CCR9, CCSER2, CD36, CD47, CD5, CD83, CDC25A, CDC25B, CDC40, CDC42EP4, CDCA7L, CDH3, CDIPT, CDK10, CDK11B, CDKN2B, CEACAM19, CENPI, CERS5, CFAP61, CFL2, CHMP3, CHMP7, CHRM4, CHRNG, CHST10, CHST4, CIB1, CKB, CLDN4, CLINT1, CLN6, CLP1, CLPTM1L, CNDP1, CNNM3, CNOT9, CNTNAP4, COA8, COBL, COL17A1, COL6A1, COLGALT1, COLQ, COMMD3, COPG1, COPS4, COPS7A, COPZ1, COQ5, CORO1C, CORO2A, COX19, COX8A, COXFA4L2, CPEB4, CPLANE1, CPZ, CRCT1, CREB3L2, CREBL2, CREBZF, CRISPLD1, CRISPLD2, CRYL1, CSDC2, CSNK1G3, CSNK2A2, CSRP1, CST7, CSTB, CSTF1, CTNND1, CTPS1, CTSF, CTSH, CUL2, CUX2, CXADR, CXCL12, CXXC5, CYB561A3, CYB561D2, CYB5R3, CYP2E1, DBNDD1, DCPS, DCTD, DDIT3, DDIT4L, DDX39A, DENND2C, DGKB, DGKQ, DIP2B, DIP2C, DIRAS2, DKK3, DNAH11, DNAH8, DNAJB6, DNAJC18, DNAJC27, DNAJC7, DOCK1, DOK1, DRC4, DSG1, DSTYK, DTD1, DTNA, DTX1, DUSP6, DUSP9, EEF1E1, EEIG1, EFEMP2, EFNA1, EFTUD2, EHMT1, EIF4H, EIF5, ELAVL4, ELMOD2, EML4, ENDOV, ENO2, EOGT, EPHX3, ERCC2, ERGIC1, ERRFI1, ETV5, EXOC3L1, EYA2, F2R, FADD, FADS2, FAHD1, FAM117B, FAM131A, FAM13C, FAM151B, FAM234A, FBH1, FBLIM1, FBLN5, FBN1, FBXL3, FBXO36, FBXW5, FCN2, FCSK, FEM1A, FGB, FGFR2, FHIP2A, FHL1, FITM2, FIZ1, FKBP4, FLNA, FNBP1L, FOSB, FOXJ1, FRMD4B, FUT1, FXYD2, G0S2, GABBR1, GALNT16, GALNT6, GAP43, GAPT, GATA2, GATD1, GDA, GDI2, GDPD5, GFRA3, GFUS, GGA3, GHRL, GIMAP4, GIT2, GLMN, GMEB2, GNA12, GNAL, GNB5, GNG10, GNG4, GNG5, GNG5B, GNG7, GOLM2, GPAA1, GPAT4, GPC1, GPR155, GPR68, GPS1, GPX3, GRB10, GRHL1, GRHPR, GRK1, GRK3, GRN, GRPEL1, GTF3C1, GTPBP2, GUCY2F, GUK1, GYG1, GYG2, GYS1, GZMA, HACL2, HAPLN3, HBP1, HDGFL1, HEATR6, HEXA, HEYL, HIRA, HK1, HLA-DMB, HLA-DQA1, HMBOX1, HMGA1, HOXB4, HOXB9, HPCA, HPCAL4, HPN, HS3ST5, HSDL1, HSPB3, HTT, IFNAR1, IGF2, IGF2BP1, IL1B, IL20RB, IL21R, IL2RA, ILDR1, ILF3, INPP5K, INSIG1, INTS11, IQGAP1, IRAG1, ITGB2, ITPRIP, KCNB1, KCNC4, KCNN4, KCTD10, KCTD11, KCTD17, KCTD5, KCTD7, KDM4B, KIAA0930, KIF17, KIF3B, KIF5C, KLC4, KLHL29, KLK10, KLK6, KRT31, KRT80, KRT82, LAMP2, LAMTOR3, LARS2, LAT, LCK, LDLRAP1, LENG8, LEPROT, LETMD1, LHFPL2, LHPP, LHX2, LIMA1, LIMD2, LIMS2, LMAN2L, LMO3, LMTK2, LOXL1, LPCAT3, LPL, LRATD2, LRRC20, LRRC47, LRRN4CL, LTBP2, LUC7L, LYPD1, LZTS2, LZTS3, MAD2L1BP, MAK, MANBA, MAP2K3, MAP3K1, MAPK10, MAPK12, MAPK14, MAPKAPK2, MAPKAPK3, MARCHF8, MARVELD1, MAT2B, MBLAC2, MBOAT7, MC2R, MCAT, MCHR1, MEF2A, MERTK, MFGE8, MGRN1, MICAL2, MICALL1, MIER2, MIGA2, MLPH, MLXIP, MMP2, MNMIP1, MOGAT2, MPP2, MPRIP, MRAP2, MRAS, MRGPRF, MRPL15, MRPL4, MRPL9, MRPS27, MSL3, MSR1, MT4, MTMR7, MTMR9, MTUS1, MVK, MXD1, MXI1, MYD88, MYL2, MYLIP, MYMK, MYNN, MYO15B, MYO18A, MYO1D, NACC1, NAIF1, NAPB, NAPG, NARF, NAT10, NCAN, NCDN, NDE1, NDRG4, NDST1, NDUFS2, NECAB2, NEDD9, NFAM1, NFKBIL1, NHERF4, NHLRC2, NKIRAS2, NLGN2, NLGN3, NLK, NLN, NOSIP, NPAS1, NPEPL1, NPHP4, NR4A1, NR5A1, NRBP2, NRM, NSFL1C, NSG2, NTMT1, NTN4, NUDCD3, NUDT5, NUP54, NVL, NWD1, OAS2, OGFR, OR12D2, OSBP2, OTUB2, OVOL1, P2RX4, P3H1, P4HA3, PACSIN2, PADI1, PANX2, PAOX, PARP4, PCIF1, PCMTD1, PCSK2, PCTP, PCYOX1L, PDE1A, PDE8B, PDGFB, PDIA5, PDZD11, PELI1, PEX10, PEX14, PFKP, PGAP2, PGAP4, PGPEP1, PGS1, PHF2, PHF20, PHKG2, PHYHD1, PIGR, PIK3IP1, PIMREG, PINK1, PINLYP, PLA2G2A, PLAT, PLCL2, PLEKHA6, PLEKHB2, PLIN1, PNMA2, POFUT2, POLA2, POLD3, POLDIP2, POLE3, PPARA, PPIL2, PPP1R10, PPP1R21, PPP1R37, PPP2R5C, PPP6R1, PPT2, PRAM1, PRG3, PRKN, PRND, PRNP, PRR15L, PRR3, PRUNE2, PSAPL1, PSME4, PSMG4, PTDSS1, PTK2, PTOV1, PTPN5, PTPN7, PTPN9, PTPRN, PTPRU, PTTG1IP, PUM1, PXDC1, PYCR1, RAB12, RAB19, RAB2A, RAB35, RAB3IL1, RAB40B, RAB8A, RABEP1, RABGAP1, RABGAP1L, RAD51AP1, RAD51D, RALBP1, RANBP10, RANBP3, RAP1GAP, RAPGEF2, RARA, RASD1, RASD2, RASSF5, RAX2, RBFA, RBFOX3, RCAN3, RDH13, REEP1, REXO1, RFC5, RFX2, RGS2, RGS20, RGS3, RHBDD1, RHOJ, RHOQ, RIC3, RILPL2, RIT1, RNASET2, RNF157, RNF166, RNF4, RNF44, RNPS1, ROR2, RPL35, RRP1, RSAD1, RSAD2, RSL24D1, RUNDC3B, S1PR1, S1PR2, S1PR3, SARS2, SASH3, SC5D, SCARA5, SCN4B, SCN8A, SCNN1G, SCO1, SCRN1, SEC11A, SEC14L1, SEC16A, SECTM1, SEH1L, SEMA4D, SEPTIN3, SEPTIN8, SERPIND1, SERPINE1, SERTAD3, SETD6, SF3B3, SGO1, SGPL1, SH3GL2, SH3GLB2, SIDT2, SIRPA, SLA, SLA2, SLC11A2, SLC12A5, SLC12A8, SLC13A3, SLC16A3, SLC18A2, SLC25A1, SLC25A19, SLC25A22, SLC25A29, SLC25A34, SLC25A38, SLC25A44, SLC25A48, SLC2A3, SLC31A1, SLC31A2, SLC35A4, SLC37A1, SLC38A12, SLC38A7, SLC39A13, SLC39A7, SLC48A1, SLC66A2, SLC6A2, SLC6A9, SLC7A14, SLCO2B1, SMAGP, SMARCB1, SMG7, SMPD3, SMYD1, SNAP23, SNAP29, SNAPC4, SND1, SNRPB, SNX11, SNX9, SORL1, SOX10, SP140L, SPATA2, SPG21, SPIN1, SPINT1, SPOCK2, SPR, SPSB1, SPTAN1, SPTBN5, SS18, ST3GAL3, STIMATE, STIP1, STK4, STMN2, STMN3, STX1A, STX7, STXBP4, SURF6, SUSD6, SUV39H1, SVIL, SWAP70, SYNGR2, TAGLN3, TAPBPL, TBC1D13, TBC1D14, TBC1D17, TBCEL, TCF12, TCF15, TCF3, TCHHL1, TENT5B, TGFB1I1, TGFB3, TGFBR2, THAP2, THAP4, THPO, TIMM50, TIPE1, TK1, TLCD5, TLR4, TMC6, TMC8, TMEM129, TMEM130, TMEM140, TMEM150A, TMEM158, TMEM163, TMEM182, TMEM184B, TMEM204, TMEM213, TMEM38A, TMEM54, TMEM81, TNFAIP1, TNFSF13B, TNN, TNS2, TOLLIP, TOR3A, TP53I13, TRAF7, TRIB1, TRIM2, TRIM31, TRMT10A, TRPV4, TRUB2, TSKU, TSPAN14, TSPEAR, TSPYL1, TTC3, TTC7B, TTI1, TTYH3, TUBB4A, TXNL4B, TXNRD1, TYRO3, UBE2D4, UBE2E2, UBE2L3, UBE3C, UBL3, UBR4, UCK1, UCP2, UGDH, UHRF1, ULK1, UPK1A, UPK3B, URGCP, USF2, USP20, USP22, USP30, VAMP1, VAPB, VGLL2, VGLL4, VKORC1, VMA12, VMP1, VPS36, VWA1, VWA3B, WARS1, WDR1, WDR48, WDR81, WDR91, WIPF3, WRN, XPNPEP1, XRCC2, YLPM1, YPEL2, YTHDF3, YWHAB, ZBTB44, ZBTB5, ZC3H10, ZFAND2A, ZFAND3, ZFP36L1, ZFR2, ZFX, ZGPAT, ZMAT4, ZMIZ2, ZMYM3, ZMYND8, ZNF148, ZNF286A, ZNF34, ZNF346, ZNF385A, ZNF750, ZNRF2, ZZEF1

Column: pone.0249406.s001.xlsx-2419-5p-Unnamed_1
Genes (193): AARD, ABCB8, ABHD2, ACSS2, ACTR1A, ACVRL1, ADAM19, ADGRB3, AFF1, AGRN, AKAP3, AKAP9, ALDH7A1, ANGPTL2, ANKRD46, ANTXR2, APOLD1, APTX, ARFIP1, ARHGAP18, ARHGAP4, ATP6V0A2, CACHD1, CALCOCO2, CALHM4, CAMLG, CARMIL1, CCDC136, CD109, CDKN2B, CEP20, CHD2, CHMP3, CLDN12, CNOT3, CNOT4, COLGALT1, COPE, COTL1, CPN2, CPPED1, CRK, CRMP1, CSNK1G3, CSNK2A2, CWC25, CYB5R1, CYP2U1, DDN, DGAT2, DNAH12, DNAJB6, DPYSL2, DSG2, EBAG9, ENC1, ERAL1, ERG, F9, FBXL14, FBXL20, FBXO39, FGD3, FGD5, FKRP, GABRB3, GALNT17, GALNT9, GK, GNA12, GNG4, GNG7, H1-3, H3-3A, HDAC8, HEATR1, HOXA9, HUWE1, ID3, IFRD1, INSIG1, IPO5, KCTD1, KRTAP13-1, LDLR, LIN52, LMO1, LMOD1, LSM3, M6PR, MAP3K8, MBD6, METAP1, MOCS3, MRPS27, MRPS9, MT1E, MTHFS, NADSYN1, NAGA, NAT1, NFE2L1, NSG2, NT5C2, P2RX2, P2RY13, PAK5, PALM2AKAP2, PARP11, PARP16, PCGF5, PCOLCE2, PDGFB, PDZK1, PGRMC1, PLOD2, PLXDC2, PMEPA1, POLDIP2, PPP4R1, PPP6R3, PRKAG1, PRNP, PSME4, PTGDR, PTTG1IP, RAB39B, RAB3C, RBM19, RCAN1, RCC2, RFX7, RGS16, RND3, RNF149, RPRM, RPTOR, RSAD1, RSPO1, RUBCNL, RXRG, S1PR5, SCN2A, SCN5A, SCYL1, SERPINA7, SF3A1, SGCB, SH3BGR, SLC25A22, SLC35E3, SLC35H1, SLC51A, SLC5A12, SLCO1A2, SNAI1, SNX18, SOSTDC1, SPRY1, SPTBN1, ST3GAL1, STK38L, STMN2, STMP1, SULT4A1, SUPT16H, TBC1D8, TGFB2, THBS1, TMEM140, TMEM184C, TMPRSS2, TMX1, TPMT, TRADD, TRIM2, TRPS1, TSEN54, TSLIG3C, TSNAX, TSPAN2, TTC9C, TTPAL, UNC119, VWA1, WASHC1, WDFY2, XPO7, ZDHHC6, ZMYND8, ZNF226, ZNF423, ZZEF1

Column: pone.0249406.s001.xlsx-2425-3p-Unnamed_1
Genes (134): ABCA3, ADAMTSL3, ADCY7, AFF1, AGXT, AHCYL2, ANKRD49, APLF, ASPHD2, ATG13, ATP5MK, B4GALT6, BMP2, CAB39, CACNA1S, CAP1, CASZ1, CAVIN1, CCDC127, CCDC77, CCNL2, CD8A, CDC42BPG, CDH15, CDHR1, CENPI, CFAP20DC, CHID1, CLHC1, COL4A5, CPNE3, CREG1, CTCF, DCSTAMP, DCUN1D4, DDI1, DDX6, DLG3, DPYSL4, DSG2, DUSP10, EIF2AK1, ELAVL4, EPB41L2, ERG, ERLIN1, ESS2, FADS3, FAF2, FAM13C, FBLN5, FGFR1, FOXA3, GATA4, GDF10, GINS2, GLTP, GLYR1, GNAO1, GNG7, GNPTG, GSDMB, HAPLN2, HAUS5, HERC6, HNRNPH2, HPRT1, HSD17B7, IFI30, IHH, IMPA1, KCTD4, KIAA0408, KLF11, KRTDAP, LOXL2, LRRC47, MCL1, MFAP3, MFSD8, MGRN1, MICU2, MMP17, MTMR7, NAP1L5, NMNAT2, NPAT, NPEPPS, P2RY12, PAX5, PCP4L1, PDE4DIP, PDE8A, PDHA1, PHAX, PIEZO2, PLIN1, PMP22, PNCK, POFUT3, PTCH1, PTGDR, RAB11B, RASD2, RB1CC1, RHOH, RIMS2, RPS6KA5, RTN2, SAMD13, SEC13, SHE, SIK2, SLC11A2, SLC44A3, SPN, STC1, STK26, TAX1BP3, TBCC, TCF12, TGFB3, TMEM129, TNNT2, TPK1, TRIM31, TXNRD1, USP10, XIRP1, XRCC3, ZC3H18, ZFAND4, ZGPAT, ZPR1

Column: pone.0249406.s001.xlsx-2425-3p-Unnamed_2
Genes (1074): AARSD1, ABAT, ABCC3, ABCG1, ABHD8, ABR, ABT1, ACADM, ACOT11, ACSL1, ACSM2A, ACVR1, ACVR2A, ADCK2, ADGRD1, ADGRF5, ADPRS, AFG3L2, AGK, AK3, AKAP8, AKIP1, AKR1D1, ALDH1A1, ALDH3A2, ALDH5A1, ALG10, AMIGO1, AMN, AMPD3, ANKRD13A, ANKRD26, ANKRD46, ANO4, ANOS1, ANTXR2, ANXA4, AOAH, AP1S1, AP3M1, APBA2, APLNR, APOLD1, AQP3, AQP4, ARFGAP2, ARFIP2, ARHGAP1, ARHGAP12, ARHGAP30, ARHGAP36, ARHGEF3, ARL6, ARMC6, ARRB1, ARRDC3, ARRDC4, ARSB, ASB3, ASH1L, ASIC1, ATF7, ATG101, ATG13, ATG9A, ATOH8, ATOX1, ATP1A2, ATP2B3, ATP2C1, ATP5F1D, ATP6V0A2, ATP6V1A, ATP6V1G2, ATP8B1, ATP8B2, ATXN7L3, ATXN7L3B, AURKB, B3GALT2, B3GNT2, B3GNT3, B4GALT3, BABAM1, BAG2, BATF2, BBS4, BBS9, BCL2L14, BCL2L2, BLVRA, BMPER, BPGM, BTG1, BUD31, C11orf52, C1QTNF6, C2CD2L, CA5B, CACNB3, CACNG4, CACNG6, CALB1, CAMK2D, CAMKV, CANX, CAP1, CAPN6, CAPSL, CAPZA1, CASC3, CBR4, CCDC117, CCDC137, CCDC3, CCDC69, CCDC85C, CCDC92, CCL21, CCL22, CCN2, CCN5, CCND3, CCNDBP1, CCNE2, CCNT2, CD151, CD164, CD1A, CD300LB, CD300LG, CD33, CD69, CDC14B, CDC23, CDC40, CDC42BPA, CDC42EP2, CDC42EP4, CDC42SE1, CDC7, CDCA7, CDH15, CDH16, CDK2AP1, CDK9, CDKL2, CDO1, CDR2, CDS2, CDV3, CDYL, CENPE, CENPQ, CEP70, CFTR, CGGBP1, CGN, CHAD, CHD3, CHKA, CHMP5, CHRDL1, CHRNB1, CHST11, CHST14, CHUK, CHURC1, CIDEA, CILK1, CIPC, CLDN8, CLDND1, CLEC10A, CLEC1A, CMC1, CMTM7, CNGA3, CNKSR1, CNOT9, CNPY4, CNTROB, COG6, COL17A1, COL2A1, COL6A1, COL9A1, COMMD8, COPS7A, COQ2, COQ4, COQ5, CORO2A, CORO6, COX15, COX19, CPEB3, CPT1A, CPT1B, CRCP, CRMP1, CRP, CRTAM, CS, CSAD, CSDC2, CSNK1D, CSNK1G3, CSTF1, CSTF2, CTBP2, CTCFL, CTDNEP1, CTNS, CTSF, CXADR, CXCL6, CYB5R5, CYP2U1, CYP39A1, CYP4A11, CYSLTR2, CYTH4, DAGLB, DARS2, DBNDD2, DCAF17, DCUN1D4, DDAH1, DDHD2, DDIT4, DDN, DDX23, DDX6, DECR2, DEDD2, DENND10, DENND4B, DHX36, DIP2B, DLD, DLG3, DLG5, DLGAP3, DMBT1, DNAH9, DNAI3, DNAJC16, DNAJC18, DNAJC27, DOHH, DPT, DPYSL2, DPYSL5, DSG1, DSG2, DTNA, DTX1, DUS2, DUS4L, DUSP10, DYNC1LI1, DYNLL2, DYNLT3, DYRK1B, EAF1, EAPP, EBP, EDEM2, EEF1A1, EEF2K, EHD4, EIF2AK1, EIF3B, EIF4H, ELL, ELMOD2, EMCN, EMD, ENSA, EPB41L4B, EPB41L5, EPC2, EPHA4, EPM2A, ERLIN1, ESYT2, EXO5, EXOC6, EXTL2, F11R, F2R, F8, FA2H, FAABTP, FADS3, FAHD1, FAM117B, FAM124B, FAM168B, FAM177A1, FAM20B, FBXL12, FBXL16, FBXO3, FBXO36, FBXO39, FBXO44, FBXO47, FCSK, FDFT1, FEM1C, FGD2, FGF18, FGF2, FGF20, FITM2, FKBP1A, FKBP5, FMNL3, FMR1, FNDC3B, FOSB, FOXI1, FOXJ1, FOXP1, FRMD4A, FRMD6, FSTL1, FUNDC2, FUT5, FXN, FZD1, G2E3, GAB3, GABRA3, GABRB3, GALM, GALNT6, GATA4, GATB, GATM, GBE1, GBP4, GC, GET1, GGCX, GGT7, GIGYF2, GINS1, GINS3, GJB4, GLCE, GLRX3, GNAI2, GNB2, GNB3, GOLGA7B, GOLIM4, GORAB, GPAA1, GPAM, GPD2, GPR137, GPR176, GPR18, GPR52, GPX7, GPX8, GRIA2, GRK3, GRK7, GSKIP, GSS, GSTA3, GTF2A2, GTF2B, GUCY2F, H1-0, H1-3, HADHA, HAPLN1, HARS2, HAUS2, HAUS5, HDAC7, HDGFL3, HDHD3, HEMK1, HEXA, HEYL, HIF3A, HLCS, HMGA1, HMGCR, HNRNPH1, HNRNPL, HOMER2, HOXB3, HOXD10, HPCAL4, HPS6, HSD17B3, HSDL1, HSDL2, HSPA13, IDE, IDH1, IFNAR1, IFRD1, IFT22, IGF2BP3, IKZF5, ILDR2, INA, INPP5D, INPP5K, INSL3, INTS3, INVS, IPO9, IRAG1, IRAK4, ISCA2, ISLR, ITCH, ITGA11, ITGB1, ITK, IVD, JAM3, JPH1, KBTBD4, KCNA2, KCNB1, KCNC1, KCNE5, KCNIP2, KCNJ10, KCNJ11, KCNJ2, KCTD11, KCTD18, KCTD5, KDR, KIF23, KIF3B, KIF3C, KIFBP, KIRREL3, KLHL20, KMT2A, KMT5A, KRR1, KRT1, KRT40, KRT74, KRT80, KRTCAP3, LAX1, LCORL, LCTL, LDHA, LEMD2, LENEP, LETMD1, LFNG, LHFPL2, LIMCH1, LIN52, LIN7C, LITAF, LIX1, LMAN1L, LMAN2, LMCD1, LMOD1, LONRF1, LOXL4, LPAR3, LRAT, LRIF1, LRP2BP, LRRC20, LRRC71, LSS, LY6G6F, LY75, LYL1, LYPD1, LYPLA1, LYRM2, MACROH2A1, MAN2A2, MANF, MAOB, MAP1LC3B, MAP2K4, MAP3K14, MAPK14, MAPK8IP1, MAPK8IP2, MBLAC1, MBNL2, MC2R, MCAM, MCRIP1, MED20, MED22, MEGF10, MEIS1, MEIS2, MEN1, METTL1, MGAT1, MICU2, MID1, MINPP1, MLH1, MMP16, MOB3A, MOB3C, MOB4, MOCS3, MORN5, MPZL3, MRM2, MRO, MRPL34, MRPL51, MRPS2, MRPS27, MSN, MSTN, MTCH1, MTCH2, MTCP1, MTDH, MTF2, MTMR2, MTMR4, MTMR6, MTPN, MTSS1, MTTP, MXI1, MXRA8, MYADML2, MYL6B, MYL9, MYLIP, MYO1B, MYO5A, MYOM3, NAA15, NAALADL1, NAIF1, NAP1L4, NAPB, NAT1, NCAM1, NCAN, NCAPH, NCKAP1L, NCOA3, NCOR1, NDE1, NDRG3, NDUFA13, NECTIN4, NEIL2, NEU1, NEU3, NFATC3, NFE2L1, NFYC, NIPSNAP2, NKAPL, NKIRAS1, NLK, NLRX1, NME6, NMT2, NOD1, NOP10, NPTX1, NPY1R, NR4A1, NRIP3, NRSN2, NSG2, NSUN2, NUCKS1, NUDT12, NUDT16, NUDT19, NUDT4, NUP50, OAZ2, OAZ3, OBSL1, OR12D2, ORMDL2, OSBPL7, OTC, OVOL1, OXSR1, OXTR, P3H2, P3H3, P4HA1, PAFAH1B2, PAFAH2, PAK6, PAN2, PANK3, PAQR3, PAQR8, PARD6G, PARG, PATL2, PATZ1, PAWR, PAXBP1, PCBD1, PCDHA13, PCLAF, PCMTD1, PCNA, PCP4L1, PCSK1, PCSK6, PDCD5, PDCL3, PDE2A, PDHA1, PDK2, PDLIM5, PDRG1, PDZD11, PEF1, PERP, PEX12, PEX14, PEX19, PFKFB2, PFKL, PGAP2, PGAP3, PGM1, PGM2, PGM5, PGS1, PHACTR4, PHETA2, PHF1, PHF20, PHF3, PHLDA1, PI4K2B, PIAS2, PIGM, PIH1D2, PIP5K1A, PITPNB, PITX2, PKIG, PKLR, PKP2, PLA1A, PLA2G12A, PLA2G15, PLA2G2F, PLAC9, PLAT, PLCD4, PLCL2, PLEKHB1, PLIN1, PLN, PLPP7, PLPPR2, PLRG1, PLSCR4, PNKD, PNMA8A, PNRC2, POC1B, POFUT3, POLA2, POLDIP3, POLR1D, POLR2G, POLR2K, POLR3A, POLR3GL, POMK, POMT1, PON3, PPARGC1A, PPCDC, PPIL4, PPM1B, PPM1K, PPP1R16B, PPP2R3A, PPP2R5A, PPP2R5C, PPP4R3B, PRELP, PRKACB, PRKAG3, PRKCG, PRR13, PRR15L, PRUNE1, PRUNE2, PRXL2A, PSMA2, PSMD11, PSME4, PTAFR, PTCD2, PTPA, PTPN9, PTPRQ, PTPRZ1, PUS3, QDPR, QKI, RAB11B, RAB15, RAB18, RAB19, RAB28, RAB2B, RAB30, RAB35, RAB37, RAB3GAP1, RAB6A, RAB6B, RAB8B, RABGAP1, RABL3, RAD23B, RAD52, RALGAPB, RANBP10, RAP2B, RAPGEF4, RASA3, RASEF, RASGEF1B, RASSF7, RAX2, RBFOX1, RBM14, RBM17, RBM43, RBP1, RBPJ, RCSD1, RDH12, RDH8, RDX, REEP5, RER1, RFC2, RFTN1, RFX2, RFX4, RGS16, RGS20, RHOF, RHOT1, RIC8B, RICTOR, RIOX1, RIT1, RNF10, RNF114, RNF144B, RNF149, RNF166, RNF214, RNPS1, ROBO1, ROGDI, RPA2, RPH3A, RPN1, RPP25L, RPS6KA4, RPS6KA5, RRM2, RRN3, RRP8, RRS1, S100A16, S1PR5, SACM1L, SAE1, SAP18, SARAF, SASH3, SCAMP4, SCAMP5, SCARA5, SCARB1, SCN2A, SCN4B, SCOC, SDC1, SDCBP, SEC24A, SECTM1, SEMA4D, SEPTIN3, SERPINB5, SGCB, SGO2, SGPL1, SH2B3, SH2D2A, SHC1, SHD, SHISA5, SHTN1, SIK2, SIRT1, SIRT6, SIX3, SLA, SLAIN1, SLAMF1, SLAMF6, SLC13A1, SLC13A3, SLC16A12, SLC1A5, SLC25A12, SLC25A20, SLC25A39, SLC25A44, SLC26A11, SLC29A2, SLC30A5, SLC31A2, SLC33A1, SLC35A3, SLC35C1, SLC37A2, SLC37A3, SLC37A4, SLC39A1, SLC39A14, SLC39A9, SLC4A1, SLC6A14, SLC6A9, SLC7A6, SLCO2B1, SMG1, SMURF1, SNAP23, SNAPC4, SNAPIN, SNRPB2, SNX10, SNX12, SNX4, SOSTDC1, SP140L, SP7, SPAG11B, SPAG7, SPG21, SPIN1, SPN, SPR, SPSB2, SRD5A1, SRP72, SS18L1, ST3GAL1, ST7L, STAP1, STAT2, STAT3, STIM1, STK26, STK38, STX6, STXBP1, SUB1, SUMF2, SUV39H1, SV2A, SVOPL, SYNRG, SYPL1, SYT11, SYT13, SYT7, TAF9, TATDN2, TBC1D20, TBC1D22B, TBCA, TBCC, TBXA2R, TCAF1, TCAP, TCEANC2, TCHP, TEAD2, TEK, TENT5B, TERF2, TEX261, TFB1M, TFEC, TGFBR2, TGFBRAP1, TGM2, TGOLN2, THAP11, THAP6, THAP8, THBD, THEMIS, THSD7A, TICAM2, TIMM22, TIMP4, TLCD1, TLCD2, TLCD5, TM9SF4, TMBIM6, TMC6, TMCC1, TMCO5A, TMEM106C, TMEM117, TMEM120B, TMEM130, TMEM138, TMEM176B, TMEM184B, TMEM198, TMEM215, TMEM220, TMEM229B, TMEM230, TMEM237, TMEM35B, TMEM44, TMEM51, TMEM87A, TMEM9B, TMTC1, TNFAIP1, TNFSF9, TNNC1, TNS2, TOE1, TOLLIP, TOR1AIP2, TOX4, TPM2, TPST1, TRADD, TRAF3IP3, TRAIP, TRARG1, TRAT1, TRIB1, TRIB2, TRIM11, TRIM2, TRIM31, TRIM63, TRIM9, TRMT5, TRRAP, TSLIG3A, TSPAN12, TSPAN17, TSPAN2, TSPAN4, TSPYL1, TTF2, TTLL11, TTYH2, TUBAL3, TUBB4A, TUFT1, TWSG1, TXNL4B, TYK2, UBA6, UBE2G1, UBE2O, UBR5, UBXN2A, UCN3, UGT8, UNC13B, UNC13D, UNC45B, UNC5C, UNK, UPK1B, UQCR11, USH1C, USP10, UTP11, UTP15, UTP18, VAMP1, VAMP3, VCL, VHL, VIPAS39, VMA21, VMA22, VPS36, VSIG4, VSTM1, VWA3B, WDR48, WDR91, WRN, XRCC3, XRCC4, YARS1, YARS2, YBX3, YIPF6, ZBTB1, ZBTB21, ZBTB43, ZC3H10, ZDHHC16, ZDHHC6, ZFAND1, ZFAND4, ZFAND5, ZFP36L1, ZFYVE27, ZMYM3, ZNF142, ZNF148, ZNF189, ZNF19, ZNF286A, ZNF335, ZNF346, ZNF48, ZNF483, ZNF502, ZNF514, ZNF526, ZNF527, ZNF547, ZNF704, ZSCAN2, ZSWIM1, ZSWIM7, ZSWIM8, ZWINT, ZZZ3
